Paper: PMC7608219
Source: Rummagene, which extracts columns of genes from supplementary tables. Genes are given as human symbols even where the study used another organism, and not in the table's order.

Column: 41422_2020_328_MOESM10_ESM.xlsx-Gene_list-Lethality_Control_gene_name_retrived_from_literature_reports_or_pilot_CRISPR_screening_result
Caption: on 414 genes in the CH12 B cell line (Fig. 1a; Supplementary information, Table **S1**)  Supplementary Table S1
Genes (20): MRPS35 EIF3G LARS1 MRPL27 IPO7 MRPL43 MRPL2 RPL13A POP5 MRPL38 LSM4 TBCA SNRPB SNRPE MRPL4 TXNL4B RPL29 MRPL19 CENPC RBM17

Column: 41422_2020_328_MOESM10_ESM.xlsx-Gene_list-Genes_Affecting_Cellular_Fitness_comparing_retrived_sgRNA_after_two_weeks_culturing_with_sgRNA_pool_on_lentiviral_vector_plasmid
Caption: on 414 genes in the CH12 B cell line (Fig. 1a; Supplementary information, Table **S1**)  Supplementary Table S1
Genes (145): XRCC3 CDC5L RBM17 DDB1 EEF1E1 HUWE1 SNRPE MMS19 UBE2D3 SMC3 MRPS35 REV3L CLSPN GTF2H3 MCRS1 PALB2 MRPL2 RTEL1 PTBP1 PAXIP1 PPP4C RUVBL1 HSPD1 YY1 CENPC KAT5 RPA2 SMC1A MRPL4 RAD21 XRCC2 XRN2 WDR48 INTS3 PNKP CDK9 EIF3G GINS2 TONSL RAD17 SF3B3 ACTL6A ATR GTF2H2 IPO7 HINFP DMAP1 RAD51D DNA2 RBX1 PCNA CDC7 OTUB1 SMC5 ASCC3 SMARCB1 POLD1 INO80 UHRF1 RFC1 DDX1 FIGNL1 LTO1 NSMCE3 BRCA1 UBE2N RPL13A EXOSC10 SNRPB MRPL27 TFRC GINS4 EPC2 RAD9A HUS1 LIG3 POLR2I UPF1 POLG2 BARD1 BCCIP LARS1 VCP RUVBL2 DDX11 EXOSC6 RAD51C CINP ATRX CHAF1B CHEK1 POLA1 ERCC2 TRIM28 RAD50 INO80B EXOSC3 MTOR RPA3 SPRTN ERCC3 RPAIN XAB2 MAD2L2 TICRR SMARCA5 RNASEH2A PSMD14 DTL CUL4B TRRAP MRPL19 MRPL38 PRPF19 RPS3 TOPBP1 POLE FEN1 RPL29 CDK7 RPA1 TXNL4B BRCA2 KIN MRPL43 LSM4 SSRP1 HMGB1 TBCA POP5 MMS22L CHAF1A SMC6 RAD51 SFPQ NPM1 POLE2 CHCHD4 YWHAE RAD1 ESCO2 CPSF1 CDC45 EXO1 MRE11

Column: 41422_2020_328_MOESM10_ESM.xlsx-sgRNA_list-Targeted_Gene; 41422_2020_328_MOESM10_ESM.xlsx-Fig2_MLE_IgAVsIgM-Gene
Caption: on 414 genes in the CH12 B cell line (Fig. 1a; Supplementary information, Table **S1**)  Supplementary Table S1
Genes (465): TTC5 INO80D PTTG1 XRCC1 NEIL3 HSPA1A ERCC6 GINS4 APEX1 ALKBH3 RAD54L POLE4 JMY PPP4R2 FIGNL1 BRCA2 HMGA1 TFRC SNRPE REC8 DCLRE1B NSMCE3 NABP2 CCNO LTO1 MCM8 POLI TEX12 XRCC2 GTF2H5 LIG4 SWI5 DMAP1 HUS1 FIGNL2 RAD51C EME1 LARS1 RNF169 RFWD3 GCSAM MCRS1 DDX11 FZR1 RIF1 RRM2B USP7 RAD51 NONO HERC2 PTBP3 ERCC4 RAD50 POLQ CDK9 PCNA POLH BATF POLD3 TONSL RAD23B RECQL UVRAG TNFSF4 ESCO2 TAOK1 REV3L WDR48 KDM1A ABL1 TBCA HSPD1 ATM FAAP24 OTUB1 EPC2 PARP1 NABP1 MRPS35 NUGGC PTBP2 MLH3 YWHAG CDK7 EEF1E1 NEIL2 MLH1 DTX3L AP5S1 RAD21 IL2 SIRT6 SMC3 PTPRC CD40LG RAD1 SMC5 SIRT1 TOPBP1 MMS19 USP1 SPATA22 MNAT1 UBR5 SETD2 KIN EIF3G POLG2 POLD4 MRPL19 APTX MGMT PRKCG LSM4 MCM9 XRCC5 FBH1 TRRAP KASH5 POLD1 NUCKS1 TXNL4B INO80B TERF2IP RCOR1 CDC5L RAD21L1 PAXIP1 MSH4 XPA BRCA1 ALKBH1 EYA2 DNA2 RBM17 EXO1 FEN1 XRCC6 GTF2H4 APOBEC1 RTEL1 REV1 RUVBL1 NUDT1 STAT6 PMS2 ACTL6A RFC1 XRCC3 CDC7 PSME4 PRMT6 UBE2T YWHAE SFR1 NPM1 MSH6 ERCC1 TICRR MC1R TFPT WRNIP1 CHEK2 RPS27L RAD18 MEIOB SWAP70 ERCC6L ACTR5 YWHAQ GTF2H3 IER3 HELQ POLE UPF1 RNF138 HELB RPA2 EME2 YWHAZ HLTF MRE11 INIP SWSAP1 PARP9 FIGN MTOR RPA1 TRIP13 UBE2B SMUG1 IL4 DTL EXOSC10 CCR6 RNF8 MORF4L1 SMARCB1 USP47 MTA1 ERCC2 HUWE1 UBE2V2 CENPC SLF2 PALB2 CDC14B POLA1 MEIOC NTHL1 SF3B3 HUS1B RAD51D USP10 TNFSF13 RUVBL2 SPRTN NSD2 INTS3 MUS81 CUL4A CDKN2D CEBPG YY1 RNASEH2A RPAIN EYA1 TP53 SPIDR IPO7 KDM2A MPG GTF2H1 BCL6 FANCF YWHAH PMS1 FAAP20 PARPBP DDX1 RAD17 FANCG ALKBH2 CD28 APLF TGFB1 GGN STUB1 XRCC4 NUDT16 EXD2 CETN2 HINFP KAT5 TDP1 IL27RA FBXO6 RAD51AP1 HMGA2 IFNG ACTR8 FANCA USP28 FANCL VCP SETX TRIM28 PARK7 APOBEC4 SMC1A APBB1 DMC1 ERCC6L2 MBD4 POLM ZBTB1 SMARCA5 GINS2 BCCIP EXO5 ATR AP5Z1 CLCF1 NBN ZSWIM7 HMGB1 TAOK3 MRPL27 EYA3 PSMD14 HMGN1 FOXM1 PNP EMSY FOXP3 RPL29 FANCI LIG3 PNKP UBE2U UBE2A BARD1 RAD9A PML TDG SSRP1 ASF1A EID3 UCHL5 NDFIP1 FAN1 H2AX BOD1L1 FANCM ICOSLG RAD52 UBE2V1 ATRX CHAF1A POLB TRIP12 ABRAXAS1 MRPL2 SLF1 NFRKB FGF10 MRPL38 NEIL1 H2AC25 CHAF1B PARG UHRF1 GTF2H2 NPAS2 NHEJ1 PARP2 BACH1 BLM RPL13A CHCHD4 GEN1 SMG1 MDC1 RECQL5 MARF1 MRPL43 TWIST1 POLE2 PRKDC RPA3 POLN RAD54B XRN2 SLX4 MGME1 MSH2 YWHAB BRIP1 PIF1 CINP UNG BRCC3 EXOSC6 XPC SNRPB RECQL4 MUTYH WRN CLSPN EYA4 INO80 PTBP1 FTO DEK CDK2 SHPRH BABAM2 UBE2D3 PRIMPOL PHF21A FANCD2 TIGAR USP45 UIMC1 FANCC CHRNA4 EEPD1 MORF4L2 UBE2N UBE2F LIG1 ERCC8 ENDOV AICDA TBX21 SMARCAD1 ZRANB3 RBBP8 MSH5 UVSSA FAAP100 DDB1 EGFR TREX2 CDC45 RPS3 THOC1 POP5 BABAM1 PRPF19 DDB2 AXIN2 MRPL4 RAD51B SMC6 POLL CPSF1 TEX15 MSH3 ATAD5 RAD9B CDCA5 XAB2 KIF22 SFPQ NSMCE1 MMS22L CUL4B ZFYVE26 ERCC5 INO80C MAD2L2 POLE3 BAZ1B ASCC3 CEP164 TMEM161A TDP2 APEX2 CHEK1 RAD23A NSMCE2 DCLRE1C DCLRE1A OGG1 POLK CD40 ESCO1 SYCP1 RBX1 TREX1 PPP4C KDM4D SYCP3 SLX1B ERCC3 EXOSC3 PARP3 CHD1L RNF168 POLR2I USP3 UBE2W CBX8 FANCB

Column: 41422_2020_328_MOESM10_ESM.xlsx-Fig1_z-score-Gene
Caption: on 414 genes in the CH12 B cell line (Fig. 1a; Supplementary information, Table **S1**)  Supplementary Table S1
Genes (404): SLF2 FAN1 POLB APTX REV3L PARP9 GINS4 PRMT6 TTC5 CDC14B TDP2 PNKP POLQ RUVBL2 FANCM MORF4L2 VCP FZR1 PARG UBE2U DCLRE1C PARK7 RPS3 TAOK3 CHAF1A CBX8 POLE4 BACH1 RFWD3 XRCC3 PRIMPOL XRCC6 EXO5 HMGN1 APBB1 FANCC DDX1 SMC5 POLH CDK9 RAD18 GTF2H2 APEX2 INO80C APEX1 MAD2L2 HMGA1 TDP1 CDCA5 HSPA1A UVSSA DNA2 XPA HERC2 ALKBH2 PML FANCG TRIP12 OGG1 MBD4 CDK7 KDM1A SMC1A TP53 KIF22 RAD23A UVRAG MCM9 MPG SWSAP1 RAD51 HUS1B XRCC1 LTO1 UNG ERCC6 CDK2 SLX4 EEPD1 BABAM2 USP10 PRKCG APLF REV1 UBE2V2 ASCC3 ACTL6A MGME1 ATRX PTTG1 SMARCAD1 FGF10 KAT5 ASF1A RECQL5 STUB1 TOPBP1 GTF2H5 HMGA2 POLM MLH1 NSD2 HMGB1 RNF138 CUL4A PSMD14 NUCKS1 SMG1 TRRAP RNF8 PRPF19 UIMC1 LIG1 RAD50 TWIST1 RECQL4 EID3 MLH3 POLE ERCC3 PMS1 POLD4 MNAT1 POLG2 RAD1 MCRS1 RFC1 UBE2V1 UBE2F NSMCE2 REC8 NEIL2 EYA4 FOXM1 TREX1 NBN PALB2 NSMCE1 SF3B3 ESCO2 ERCC4 ATM SFPQ GEN1 ALKBH1 CCNO NEIL1 TRIM28 RUVBL1 SLX1B BRCC3 ABRAXAS1 CEP164 MORF4L1 XPC EYA2 MEIOC MRE11 MMS19 SETD2 INO80 PPP4C XRCC5 MMS22L UHRF1 H2AX NTHL1 MSH4 RAD51C PMS2 CHCHD4 GINS2 GTF2H3 EGFR RPS27L ABL1 USP3 NFRKB WRN INTS3 XAB2 FAAP20 TIGAR INO80B PARPBP PRKDC MTA1 EPC2 XRN2 ENDOV CETN2 ACTR8 RAD54B NHEJ1 SIRT1 SPIDR DCLRE1B BCCIP RPA3 POLD1 BABAM1 DDX11 RTEL1 SMUG1 TMEM161A CHEK1 ALKBH3 RAD21 UBE2T POLE2 FANCA ZRANB3 RIF1 PCNA MEIOB HELB PPP4R2 RAD51D SPRTN KDM2A NUDT1 AXIN2 CHD1L FIGNL1 MSH3 POLN BRCA1 RNASEH2A MSH5 NABP1 DDB1 USP1 HELQ HINFP RAD21L1 PHF21A POLK NPM1 AP5S1 DTL RNF169 ZBTB1 MARF1 SIRT6 SWI5 MC1R LIG4 FANCB BOD1L1 EXO1 EEF1E1 TERF2IP EXD2 TRIP13 CEBPG SLF1 RCOR1 PNP POLE3 NSMCE3 RAD9A BLM ERCC6L PARP3 SMARCA5 SMARCB1 GGN MSH2 FANCI ERCC6L2 JMY BAZ1B UCHL5 FTO WDR48 RRM2B FIGN CHEK2 FAAP24 RAD54L DDB2 LIG3 CUL4B XRCC2 SHPRH MSH6 SYCP3 USP28 POLA1 GTF2H4 HLTF SYCP1 CINP DMC1 SFR1 FANCD2 ERCC8 MGMT SMC3 EYA1 FANCF PARP2 OTUB1 UPF1 USP47 FIGNL2 POLL FAAP100 BARD1 ZSWIM7 KIN EMSY RAD23B KASH5 DMAP1 CLSPN RPA1 POLD3 DTX3L KDM4D RAD17 RPAIN UBE2B RAD51AP1 RAD52 RAD9B USP45 PAXIP1 NUDT16 EYA3 PIF1 RECQL UBE2N H2AC25 GTF2H1 TFPT HUWE1 UBE2W CDC5L FBH1 RAD51B CPSF1 RPA2 ERCC2 EME1 BRIP1 IER3 CDKN2D ESCO1 HUS1 AP5Z1 TONSL USP7 XRCC4 CDC7 NEIL3 UBE2A NPAS2 TAOK1 ERCC5 MDC1 TDG TEX15 RNF168 ERCC1 DEK NONO INIP INO80D MUS81 MTOR SSRP1 MUTYH DCLRE1A PSME4 RBX1 CDC45 ZFYVE26 TREX2 EME2 BRCA2 CHRNA4 NABP2 UBE2D3 UBR5 RBBP8 ACTR5 SETX TEX12 ATR POLR2I RBM17 MCM8 FEN1 POLI PARP1 FBXO6 TICRR SPATA22 CHAF1B WRNIP1 FANCL SMC6 YY1

Column: 41422_2020_328_MOESM10_ESM.xlsx-Fig5_VDJ_RRA-Supplementary_Table_S1_CRISPR_knockout_screening_information
Caption: on 414 genes in the CH12 B cell line (Fig. 1a; Supplementary information, Table **S1**)  Supplementary Table S1
Genes (11): XRCC4 DCLRE1C ATM XRCC6 NBN SETX PRKDC XRCC5 RNF168 LIG4 NHEJ1

Column: 41422_2020_328_MOESM10_ESM.xlsx-Fig5_VDJ_RRA-Unnamed_6
Caption: on 414 genes in the CH12 B cell line (Fig. 1a; Supplementary information, Table **S1**)  Supplementary Table S1
Genes (15): ATM RNF168 XRCC4 LIG4 PRKDC DCLRE1C MDC1 INO80 SETX XRCC5 XRCC6 RNF8 H2AX ERCC6L2 NBN
